Source: Rummagene, which extracts columns of genes from supplementary tables. Genes are given as human symbols even where the study used another organism, and not in the table's order.

Genes (243): DOC2B, JPT1, SCML2, SCARF2, NYNRIN, KCNK4, CKMT1B, PLPPR2, LBHD2, CHGB, SLC9A7, DISP2, UCHL3, EIF2S3B, RBBP7, FGD1, FITM2, AP2B1, HECTD4, GLT8D2, ARK2N, SIM2, FAM161B, MAGED1, GIT1, VSTM2B, CHODL, KLF5, RAC3, FAM219B, COASY, CELF4, PNMA1, CYTH2, DUT, HSD11B2, GPI, TESMIN, PHF20, SPAG4, PRPF40B, ADORA2A, RAB40C, SLC16A8, COL6A1, URB1, RBM12, TXNDC16, PLPPR3, CAMTA2, IFFO1, GCAT, SCN4A, MPP3, ZFR2, CD82, SLC7A6, SPATS2, NBEA, VAPA, FASN, EEF1A2, TPM1, FLOT2, COX10, TESC, B3GLCT, RUNDC3A, KIRREL3, USP2, PPTC7, PRNP, HUNK, PDZD9, KCNH4, OPRL1, BEAN1, MAPT, SLX9, TOM1L2, CCDC91, BECN1, NIP7, PANX2, CYB561, ADRA1D, EEF2, STARD5, POU6F1, KCNS1, ACSL4, SPATA2, SLC39A9, PGAM5, GRIPAP1, KBTBD3, CCR10, TUNAR, KCNJ6, XIAP, ACAD8, JPH4, AR, SKOR1, MAP2K5, PRMT1, MEIOB, SSTR2, CCNDBP1, ZNF45, CST6, PITPNM2, ZNF772, ELMOD1, MYH10, GNAZ, IGSF5, CYP46A1, MAP3K14, DOP1B, PIM2, NETO1, CS, SLC25A41, TIMM29, RSPO4, KLHL22, MRM1, DEGS2, CDKN3, RIOX1, ZNF493, ELAC2, SC5D, RHBDL1, SLC35F2, APC2, ISLR2, BBS4, MBD2, CCDC144A, FOXJ2, GAREM1, SPPL3, KDM2B, MAPK8IP1, CARMIL2, KPNA2, PACS1, ZNF559-ZNF177, MCTS2, EIF2S3, ZNF584, ZNF154, NEXMIF, TRAP1, KCNH3, TUBGCP2, DET1, NPIPA7, TOM1L1, API5, DNMT3B, CAMKK1, REPS2, GALR1, SPATA2L, PARP2, RAB15, CLIP3, SUGP2, DTX1, DAAM1, MGAT5B, KCNC3, SIX4, TTLL12, CARM1, TMEM62, PNMA6A, ZNF534, HINFP, PSMD12, FKRP, ZNF546, RASGRP2, NF2, NHSL2, CPT1C, ZNF778, UBE2G1, NAPA, TCF25, FOSB, ZIK1, ZNF780B, PFKM, TMSB4Y, CCDC47, C2CD2L, CNNM2, PDK2, KATNB1, CLDN6, YWHAH, PNMA3, ZNF521, GALNT16, BEGAIN, MTRF1, RACGAP1, TBCD, CIC, PRRG3, PLXDC1, RPGRIP1L, ZNF585A, CDIP1, KBTBD7, GPC3, SYT1, RTN1, UBFD1, CTIF, MOAP1, POLR2A, KLF16, NPAS1, FNDC3A, CACNG3, ZNF324B, SGSH, ZNF382, ATP2B3, BICDL1, CBFA2T3, CHP1, MAFG, UBE2O, TMEM35A, SLC23A2, TRPC5, MAP7D2
Column: elife-70779-fig8-data2.xlsx-Raw_enrichment_results-Unnamed_838
Caption: of the adjusted p-value of each term. See also Figure 8—source data 1 and **Figure 8—source data 2**  Enrichment results of the genes in the consensus module (colored ‘turquoise’)

Genes (247): MAP3K10, ZNF780B, TMTC1, ZNF567, NECAB3, REPS2, KCNH3, C14orf132, FTO, ZKSCAN2, BICDL2, EEF2K, SIX4, MPPED1, ACOT4, BCAS4, HLCS, JKAMP, C19orf12, GRB2, MIS18A, RAB35, SYNJ1, DRG2, PRPF40B, DYM, MESP1, LMO7, SLC16A8, ZNF416, AP2A1, CSNK1G2, MED16, GPR137C, RCVRN, SLC35F2, PARD6A, MGRN1, SMARCA4, ARMC6, STRC, PRDM10, ATCAY, COX11, ATP6V0D1, ZNF132, CHAF1B, KL, CPLX3, FAIM2, HPRT1, ARMCX1, THY1, ZNF530, SLC26A11, ZNF181, SKOR1, CORO2B, LRRC37A, ADCY9, RBM12, VWA8, USP11, HSD17B12, ELAVL3, DUSP14, ARSG, TPX2, ZFP3, KLHL22, PNMA3, PIANP, PLEKHD1, ZNF780A, EFNB3, CCNDBP1, WARS1, DGKH, PLD6, HTR2C, ANKLE2, RPH3AL, ATP6V0A1, DYRK1A, SPNS2, CPNE7, CRHR1, NPIPA9, BMP2, CYGB, SLC39A9, UBR7, TSPAN18, WDR45, GALR3, ZNF324, CORO6, LMTK3, NOTUM, PHF20, GCH1, TAB3, RIMS4, CDH2, ASB8, NAPG, ATP2A3, RPH3A, RTL5, TTC19, ZSWIM9, CUX2, OTUD5, KLC2, ADCYAP1, HINFP, DLGAP4, SAMD14, RGS9, HS3ST3B1, NECAP1, GAL3ST3, DLK1, ZNF28, FASN, CTIF, GPHN, ADARB1, CA12, SLC4A8, ST8SIA3, DCAF12L2, MAB21L1, CABP7, GLS2, IGHMBP2, CDS2, CMTM1, PAFAH1B3, FTCD, INA, COG1, FOXK2, RAI2, FANCA, COASY, MAGED2, TXNRD1, ZNF778, TMED6, CPT1C, RETREG3, CATSPERZ, ABCG4, MEIS3, STMN3, TK1, SLC25A23, RTN2, DDX10, MPP2, GARIN5A, MTRFR, NPAS1, DHRS2, PDZD4, DENND6B, PNMA6F, KPNA2, CDADC1, FAM171A2, RPP25, PJA1, SLC38A6, CNTNAP1, PLK5, C12orf43, EIF1AX, ARK2N, MEX3B, ZNF222, KCNG2, ZNF208, RTF1, RUNDC1, ASXL3, PTGR3, ZBTB7A, USB1, TMEM184B, NLGN4Y, PRMT7, RFPL2, PI4KA, LOC102724594, PAK3, DHRS13, FKBP1A, GLB1L3, WFDC2, DCTN5, EML1, HCN4, WDR24, SYNGR3, PGK1, LIN7A, COQ6, FBXO21, KLHL33, SORL1, MAP4K2, AASDHPPT, VPREB3, LRRC37A3, EIF5, STXBP6, CACNB1, FAM156A, BORCS5, CCDC47, CDKL5, DGKZ, MC1R, YIPF2, CALY, NDRG3, PRDM15, ZNF875, ZSCAN29, KNSTRN, RASL10B, DDX54, PNMA6A, CSNK1D, ZNF410, UCHL3, COPS2, ICAM5, ZNF529, ASIC1, RHOF, PCP4, NCAM2, UPB1, SLC23A2, ZNF671
Column: elife-70779-fig8-data2.xlsx-Raw_enrichment_results-Unnamed_839
Caption: of the adjusted p-value of each term. See also Figure 8—source data 1 and **Figure 8—source data 2**  Enrichment results of the genes in the consensus module (colored ‘turquoise’)

Genes (242): EPB41L1, HDAC5, TPCN2, SPC24, GGNBP2, CARMIL3, SPATC1L, ACVR1B, DNAL4, NMRK2, PRPF40B, CCDC177, PDCD11, EID3, DSN1, GRIPAP1, SEC14L4, ZNF780A, KCNAB3, PIP4P1, BAIAP2L2, GNPNAT1, CDS2, ZNF213, TUBG1, GFOD2, BRAP, HLCS, CHGB, XKR7, CENPV, STAC2, PI4KA, CREBL2, VAT1, SCML2, RBM11, ULK3, KLHL34, SBF1, WDHD1, NOVA1, PNMA1, TSPYL2, MYCBP2, NBEA, FADS6, NCAN, GALR1, SBNO1, ARK2C, MESP2, PGRMC1, DCX, NOS1, DYRK1A, UBE2G1, ZMYM3, PTGES3, CCDC184, DGKH, EIF2S1, RNF34, SSTR2, ZNF134, GNG13, URB1, GAS7, CAPRIN2, YWHAB, TRMT6, PKD1, FSD1, DYM, GNAL, EVPL, PNMA6A, GLYR1, SAMM50, ARSG, SYN3, GUCY1A2, RBFA, PABIR2, FAM161B, SF3B2, C11orf87, CDC50B, HLF, CNIH2, SMPD3, NUDT21, RGS9, B3GNT4, BECN1, ZNF587B, PRDM15, PCBP3, FLCN, CABIN1, ABCG4, FXYD7, GSKIP, TP53I11, CORO7, ZNF91, BAHD1, ZNF567, SIRT4, CPNE7, SYP, AKAIN1, TMEM143, APLP2, KPNA3, TIAM1, RNF26, ZNF468, RTN1, SEZ6, WDR25, VPS53, ADNP, PTMS, TUBB4A, DNASE1L1, CHP2, RTL1, DDX10, MAPRE2, KDM8, PLCB1, TUBB3, NEDD4L, RAB40B, SLC8A2, TUBGCP4, B4GALT6, ITPKA, ATF5, AKAP11, RAC3, OPA3, KDM5D, PPP1R9B, LARGE1, ATP6AP2, CMTM4, FAM90A1, KCNJ6, ZNF41, SIRPA, ENDOV, PGS1, CHRM4, LIPG, JMJD6, CTSA, CD82, FBXL16, ZGLP1, ZNF324B, TTC9B, SPIRE2, SPIN3, PABPC1L2B, ANKRD54, NHS, KPTN, SPATA2L, GRK3, POLR3E, ZNF653, SMARCA1, GARIN5A, TRMT61A, CSNK1D, CKMT1A, NDRG3, ESRRA, MAP1LC3A, NUP88, ATP2B3, SCAMP5, CCNE1, MYO15A, HERC1, DEGS2, FOXK2, LMO7, TBC1D3L, SPRN, EFL1, ALOX15, ZNF223, DCLK1, MPHOSPH8, LETMD1, ARL17A, CACNG5, PLEKHD1, TIMM29, RITA1, UNC79, KISS1R, PHF20, GLB1L2, TBCEL, RACGAP1, GALK2, MMP15, PPFIA2, ZBTB45, ZIK1, LRRC37A2, MEIOC, RPS6KA6, NPTN, LIN52, ARMCX3, DNAJC5, TERF2, THAP11, PPP2R5B, MLX, PPEF1, PNMA6F, ZNF829, GH1, SULT2B1, SNAP29, KLF16, TTC19, ASPDH, BTBD2, SLC6A4, UBASH3B, WDR4, ASIC1, IFNAR1, DTX1, PRR19
Column: elife-70779-fig8-data2.xlsx-Raw_enrichment_results-Unnamed_840
Caption: of the adjusted p-value of each term. See also Figure 8—source data 1 and **Figure 8—source data 2**  Enrichment results of the genes in the consensus module (colored ‘turquoise’)

Genes (240): CD276, BAG5, CCDC177, MAPK8IP2, PSPC1, PAK5, SMARCA4, SPNS2, SIX4, SLC35E4, DLGAP4, GRP, ARMC7, GPR162, NOB1, USP31, ZNF711, SEZ6L, SLC27A2, ATP6AP1, ZNF324, ZNF287, ASB2, CDKN3, TM6SF2, CBARP, HUNK, DDX54, DSN1, FOXK2, GPR179, TECTA, NSF, CHIC1, CPEB1, CSRNP2, CACNA1F, B3GALT5, FBXL20, THAP11, ASPDH, AFG3L2, FBXO34, RPUSD2, DHRS11, NPTX1, GALR2, SLC8A3, ZNF845, LRRC4B, CA7, MCOLN1, TMEM121B, KPTN, PRKCB, CYP2E1, HSP90AA1, SPIN2B, KDM2B, EPB41L3, SPHK2, NRIP1, RPP25, TIMP2, BEX5, OGFOD1, SCO1, SYNGR4, DLEU7, EIF2S3B, CASK, UBXN6, FDX2, COG1, ADAMTS8, PACS1, TOM1, USP2, RPS6KA4, GEMIN4, SRC, CACNG4, MMP24OS, PLBD2, MYCBP2, ZFP90, ZSWIM9, TTC9B, CACNG5, SOHLH2, RPAIN, ENOX1, SIPA1L3, CRTAM, CENPV, ZNF235, PLD3, SHISAL1, DNAJA3, LRRN4, INO80C, TSHZ3, AP3D1, XYLT2, PDZD4, TUBG2, MEGF8, FANCA, TCF25, DBP, B3GAT1, SH3KBP1, ALKBH5, C11orf87, FTSJ1, ZSCAN1, GDE1, GIT1, HES7, RETREG3, TRO, WDR76, SYNDIG1L, CDCA5, COQ6, TCP10L, SMIM10L2B, ECSIT, U2AF1, PNCK, MINK1, DUS1L, SEPTIN6, CACNA1H, SERPIND1, BEGAIN, SPATA2L, TM9SF4, ZNF263, RAB40B, MED9, MYO5B, CSNK1G1, NAGPA, ARL17A, SCML2, VPS33A, ZNF512B, OCRL, AKAP11, TMEM229B, TRPC5, HECTD4, ZCCHC3, GDPGP1, CCDC120, MBTPS2, QPCTL, PRIM1, GLCE, ZNF814, MAP1A, CBX6, DENND5B, ARHGAP20, PTGES3L, DYRK1A, ZNF335, DGKE, SLC66A2, GSG1L, MOCS3, P2RX6, EEF2, DCLK1, ANO1, ADAM11, LTK, TRMT6, PROSER3, TSPAN19, HROB, ZNF410, ZNF829, B4GAT1, NBR1, RAB26, COCH, TBCD, AMBRA1, EDC4, ALKBH8, TOMM34, GNG13, NOPCHAP1, CFAP20, LIPG, LZTS3, CPNE6, ZNF219, SMARCD1, FBXO22, LARGE1, RFC5, SLC37A1, CDKL5, GATC, PRDM11, CHGB, RNF26, ZFP92, ADORA2A, ZNF473, KANSL2, DDX55, MTHFD1, ASIC1, FTCD, ZNF675, DNAJC28, TMEM184B, GAREM1, OBI1, ZNF585A, ADNP2, CSNK1G2, MFSD11, NF1, CALHM1, GPR19, TSPAN18, TAMALIN, ST8SIA5, NONO, FAIM2, VRK1, RAB3D, CCNP, EPB41L1, ZNF551
Column: elife-70779-fig8-data2.xlsx-Raw_enrichment_results-Unnamed_841
Caption: of the adjusted p-value of each term. See also Figure 8—source data 1 and **Figure 8—source data 2**  Enrichment results of the genes in the consensus module (colored ‘turquoise’)

Genes (241): ZNF875, ZNF671, PRDM15, LIN52, NPHS1, CA10, TRMT6, AKAP1, HDHD2, SHANK3, PCNT, SLC29A2, TBCD, DENR, PLD6, STRN3, DPF1, C12orf75, CBX7, ARL4D, RBFA, RRP1B, MOCOS, GABPB1, CCNP, RAB40B, TMSB15A, RRAD, RASD2, MIEF2, TUBG1, ADPRM, CAMSAP3, SNAP29, ATP2B3, MRM1, SSTR2, ZNF839, CCNA1, KIF3B, TMUB2, ARHGAP20, CACNA1H, SC5D, MAGEH1, NNAT, PDE4A, PCP4, KCNJ4, HS6ST2, LRRN4, LRRC37B, KIF23, INSYN1, SLC35F4, KCNC3, TPSB2, RUNDC1, ANKRD27, ZXDB, FADS6, PLD3, MMP24, ALOX15, PPP1R13B, P3H3, LETMD1, TMEM143, CDKN1B, RNF152, POU6F1, KLC2, CDIP1, PLPPR2, NHSL2, WDR45, WSB2, CACNG3, RNF113A, PDHA1, CABP1, SLC12A5, KCNS1, CCR10, SLC5A3, FBXO22, QTGAL, SDR9C7, DDX28, SOHLH2, ZBTB45, ZBTB7A, NRXN2, KLK7, EIF2S3, PIF1, SOCS7, BCL11B, CEP76, IQSEC3, RAI1, SEMA6B, ENOX1, RACGAP1, SPRING1, NDFIP2, NRSN2, CDKL5, SMARCD1, LRRC4B, CSNK2A2, SLC35C1, GDI1, NTS, SUPT16H, CANT1, EDC4, SERP2, EIF1AX, SIK2, RHOF, SMIM10L2A, FASN, DLGAP4, OBI1, EIF3C, ZNF774, USP25, NUP50, DMWD, USP2, PLCB1, GINS3, HIPK4, ZNF681, TIMM22, DCAF11, ASPHD2, ARL2BP, NEURL1, NEUROD2, MYO5B, BAIAP2, EFNA2, PRH1, CACNB3, KRTAP5-7, SLC38A6, ZNF233, SPIRE2, ZBTB25, L1CAM, DLK1, CNFN, KCNJ6, RLIM, ZSCAN18, CSTF2, JPT1, ASXL3, TP53I11, CASKIN1, KCNG1, ALG1, LINGO3, SYNJ1, TIGD7, BTBD2, FAM161B, PPP1R3F, AP3B2, NR4A1, CAMTA2, EFTUD2, LTBP2, TCEA2, PSMD12, CA11, UPB1, PKNOX1, FOXRED2, DDX24, DTX1, TMEM266, DBNDD1, RAD51, MED6, ARG2, C2CD4C, MIS18A, DDRGK1, REXO5, CDK16, PPIP5K1, EXOSC6, BECN1, ZNF287, WDHD1, RNASEH2B, OPCML, PITPNM3, PFAS, EARS2, ATG13, ZSCAN1, SYCE1, PGS1, SKA3, ZNF331, MC1R, CACNG4, MBD1, CYTH2, RNF157, CORO6, RAB37, ELMOD1, FANCA, NDRG3, NAPA, TRIM69, ZNF93, VPS51, OSBP2, SLC8A3, AMN1, WNT3, PORCN, TMEM200C, TMEM191C, JHY, THY1, HTR2C, SNAP25, DBP, CDH3, PDZD4, ZNF441, RPAP1, RITA1, PEX26
Column: elife-70779-fig8-data2.xlsx-Raw_enrichment_results-Unnamed_842
Caption: of the adjusted p-value of each term. See also Figure 8—source data 1 and **Figure 8—source data 2**  Enrichment results of the genes in the consensus module (colored ‘turquoise’)

Genes (247): SPTBN4, ZKSCAN2, PDZD4, TFF3, TUBB3, ANKRD24, DNASE1L1, CNTNAP1, LDAF1, ERICH6B, NDEL1, SERP2, UNC119B, FOXRED2, TAOK3, CACNG7, ESRRB, DUSP3, BECN1, VPS26B, ELAVL3, SH3KBP1, NBR1, TPSB2, CBX8, NUAK1, CCDC144A, DSN1, PRDM11, CDH22, GCHFR, CHODL, P2RX6, PPP4R4, PHF20, L1CAM, CLCN5, TDRD9, TVP23B, EBP, MANSC1, CTSA, RIC8A, NDUFAF5, UBE2L3, FUT1, RND1, OR2C1, SYNDIG1L, DNMT3B, DRG2, RASGRP2, ZDHHC15, IGFL4, ZNF569, CNKSR2, ZNF726, FDXACB1, PDXK, SLITRK1, SPINT2, GRK3, TRIM69, PDE2A, PNCK, TNFRSF11A, OPRL1, THY1, FOXK2, USP51, GINS3, TIMM8A, PVALB, SIM2, DMXL2, SORD, AKAP5, LRRC49, ADAM21, ZNF541, TTI1, FHOD3, BCL7A, UNC45A, TAB3, PPEF1, MLST8, SLC35F2, PAK5, JOSD1, NPTXR, DDX28, COG1, PLD3, TRIB3, DDX54, ZNF682, LTBP4, INTS6, PABPC1L2B, TIMP2, ATXN7L3, GGA3, ZNF285, CDKN2D, LMTK3, TUBA8, UBFD1, TCF25, PHLDB3, SYT3, FBXO34, JPT1, SYNJ1, AP4S1, CLUL1, DHPS, ZSCAN18, POLRMT, AP3D1, DNAAF9, SLC4A8, ZFP3, BOLA2, NDRG3, RHOT1, EPOP, NPAS4, MGAT3, AARS1, KITLG, BTBD1, INPP5J, CYP46A1, IL17RA, UBL4A, GLTPD2, GRIN2B, TMEM266, MTMR4, ARSG, GPC3, GPRASP1, PEAK1, TOM1L1, PLBD2, RPRML, U2AF1, ASIC1, BICD1, KCTD2, ZNF570, KPNB1, TMPRSS9, CSRNP2, SIK2, GARIN5A, ZNHIT2, TBCD, KLHL13, MBD1, VPS39, CA11, FLCN, FAAP24, SEH1L, HSPA8, DNAJC28, METTL22, SYNGR4, PTPRM, CRY2, KBTBD6, SYNE4, PLK5, ACACA, MN1, SKA1, CCNA1, GNB3, RHOXF1, SORL1, ESRP2, TANGO6, EFCAB5, PGAP3, CCDC62, TRAF3, PRDM15, MAP2K4, CES3, COQ6, NDFIP2, NEURL4, ARL4D, ZCCHC3, ABR, STOML1, NALF2, ADNP2, SCARB1, ERC1, CNIH2, GRIK4, SPIRE2, WDR76, TAC3, PDCD7, UBE2I, STN1, PRPSAP1, QTGAL, MAGIX, TIPE1, FGF9, ACTN1, SIRAL2, PCP4, USP11, CTIF, KRT86, RTL1, TTC9, MGRN1, IPO4, PRR36, CKAP5, VSTM2L, MAPRE2, PVALEF, ZNF544, ARMH4, GOT2, ATP9A, CDC50B, BMP2, CACNG1, PLCXD1, ZNF587B, CIAPIN1, LETMD1, HEXIM1, RAB2B, RNFT2, DOC2B, KLK10, SLC9A6
Column: elife-70779-fig8-data2.xlsx-Raw_enrichment_results-Unnamed_843
Caption: of the adjusted p-value of each term. See also Figure 8—source data 1 and **Figure 8—source data 2**  Enrichment results of the genes in the consensus module (colored ‘turquoise’)

Genes (244): COX11, MINK1, XK, SUDS3, HLCS, FDXACB1, LRP3, GTSE1, B4GAT1, SPRING1, ZSCAN2, EIF1AX, CLMP, MAST1, PIP4K2B, NCAM2, FKBP11, GRIK4, KCTD4, CELF4, GLYR1, SPTB, POLR2C, KLK5, IFNAR1, MAGED1, PPM1E, SLK, CES4A, MBTPS2, NECAB3, SYNDIG1L, KRT81, DACT1, CBX6, KIAA0753, PTGES3L, KPNB1, TGFBR3L, NIP7, SLITRK5, SLC39A6, RITA1, UBASH3B, NONO, LIPG, QTGAL, PLCB1, EPB41L1, UBE2I, SPIN3, MACROD2, SLITRK1, ZNF570, TCF25, PTGIS, ERVK3-1, TBC1D25, LTBP2, AFG2B, LOC102724200, MAPK8IP1, TADA2A, CATSPERG, PVR, FIGNL2, ARL4D, HSP90AA1, SMARCD1, ARMC7, NPIPB12, RRP1B, HEXIM2, PABPC1L2A, TBKBP1, PEX26, GGA3, SHD, SLC32A1, ABCB9, MYH10, PITPNB, PDZD4, KPNA2, INSM2, SUCLA2, JMJD6, LYSMD2, PMM2, LHB, NDRG4, LIAT1, LINGO1, CDR2, DCC, ARHGDIA, CSTPP1, TOX4, THAP10, ZNF335, ISLR2, NXPH4, RCCD1, SYT13, MRPL42, BEAN1, CARM1, SLC25A15, SORD, KLHL34, USP5, DSN1, HS3ST4, ZNF41, SSTR3, IGLON5, ST3GAL2, ZNF626, ESRP2, DUSP3, TRIB3, MAGEE1, C17orf75, GALNT16, ZNF544, HSD11B1L, TMEM272, ARMCX1, B3GNT4, CRK, DEF8, FUT1, ASPDH, PELI3, SLC35F4, ZFP64, BAIAP3, DRG1, RAB15, MED9, C2CD4C, CSNK2A1, ZSWIM9, COG1, RNMT, ASMTL, KCTD17, MBD2, ASPG, TUNAR, PRDM15, MAP4K2, TMEM191B, MAP3K9, NPTXR, ZNF106, SULT2B1, GNG7, TMX4, ZNF814, B9D2, RHOV, ARHGEF17, PLA2G15, TRIM69, XIAP, MBOAT7, TBCEL, TNK1, MTHFD1, G6PD, CLIP3, HRK, ZNF793, ARHGAP44, MPP3, CAPN1, POLR3B, PGP, IRF2BPL, SLC37A1, THYN1, CHAF1B, REXO1, SEZ6L, PLD6, SIRT3, ADSL, GDI1, CILP, CBX8, PEAK1, NR2E3, AKAIN1, CSRNP2, ATRN, DDX10, EML1, ZNF653, GMPR2, BRI3BP, ZW10, RAB37, ADCYAP1, DCTN5, SACK1G, PSMD3, LTBP4, KBTBD7, CFAP410, GPRASP2, ALKBH5, ZNF575, DBF4B, RAB12, SLC6A4, GRIN2D, ISM1, ZNF174, WNT5B, LDOC1, CBX4, BORCS5, HPRT1, H4C16, SPPL3, POU6F1, CPAP, DNM1L, CDH7, MC1R, RAB40B, PGRMC1, PNMA8C, RNF157, YPEL1, TMEM191C, CCNE1, TTC9, AMN, SYP, FGF22, LINGO3, SRC
Column: elife-70779-fig8-data2.xlsx-Raw_enrichment_results-Unnamed_844
Caption: of the adjusted p-value of each term. See also Figure 8—source data 1 and **Figure 8—source data 2**  Enrichment results of the genes in the consensus module (colored ‘turquoise’)

Genes (239): TUBA8, SLC25A17, CERK, B9D1, PLBD2, MTCL1, THOP1, SLC35C1, BAIAP3, HAPSTR1, ASPHD2, UNKL, TUBB3, GPRASP3, MAP1LC3A, SV2B, VAC14, LOC122526780, SHC2, TULP2, XK, DUOX2, C11orf71, RNFT2, MOCOS, LEO1, ZNF584, UBL4A, PRPSAP1, PDXK, SIM2, WDR7, DOK5, BLCAP, ZNF382, C11orf87, ATP7B, PPP2R5B, FBXW8, RGS6, TIGD3, SRXN1, TSHZ3, ERVK3-1, ARSG, TBKBP1, CYP1A1, TMEM179, USP27X, DOK4, SLC16A2, AKAIN1, ARF3, YIPF2, GEMIN4, KLK7, GPHN, LSM12, ZNF630, MTRFR, ATP1A3, ADISSP, VPS18, GGN, MTRF1, PLCB1, MPP3, PCSK2, C14orf132, AACS, RNPS1, C17orf107, ZNF540, NRIP1, DGKZ, CDKN1B, FAM156A, ANKRD29, RAB37, NKRF, SLC9A5, BRMS1L, GSTO2, SLC39A9, SLC12A5, LONP1, GRIN2D, BCO2, NF1, DENR, CSNK2A1, ZBTB25, CHP2, AREL1, FADS6, CDK5R1, ATRX, SLC29A2, MISP, CBX4, GART, MC1R, CNKSR2, MIEF2, ACTR5, SNAPC2, DNAJA4, LASP1, LIN7B, ASMT, LAMP5, KRT8, SLC30A4, DAAM1, POU6F1, WDR4, SRRM4, GPI, ACAD8, FBXL14, JPT1, ENO2, TBCD, RAI1, VWA8, CMTM1, NLGN2, DUSP3, RUNDC1, KCNJ14, TMPRSS9, FAM168A, ZNF592, FLCN, MAPK1, NUDT15, ELAC2, TFF3, MAGEC3, LRRC57, LTBP2, B4GALT5, DZIP1, XRCC1, DPP3, PCSK1N, ERICH6B, NNAT, MSL1, FARSA, METTL22, DACT1, SENP8, CBX6, TRMT61A, TECTA, GRB2, SLC43A2, ECSIT, PSMD13, MYO5B, NUMBL, NOB1, HS3ST2, REM2, SYT4, DYRK1A, YARS2, PABIR2, TGM1, L1CAM, LRRC4B, LENG9, ACVR1B, TRIM37, SMARCA1, ELFN2, SP6, GOT2, MBD2, SC5D, SLC7A6, R3HDM2, NTN4, EFTUD2, KDM8, GRAMD1B, KREMEN1, ACOT9, DGCR6, RLIM, SPHK2, TMX3, SLX9, GPRASP1, TASP1, PLA2G15, TBC1D16, CAMKK2, HLF, CIPC, ATP8A2, MAZ, FSD1, ZNF597, H2AJ, SLC4A8, MAFG, SLITRK5, ZNF430, HACD3, ACP2, TBCEL, CELF6, GRIK1, CRTAM, DUSP14, EIF4ENIF1, CALM3, ZNF839, PPP2R1A, MAP3K9, CBX7, RIC8B, GPX2, ZXDB, TSPAN7, IKBKG, CLPTM1, DLGAP4, EPB41L3, KLF16, CSRNP2, DEGS2, TK1, FMNL1, GAS7, ZSCAN18, CYP2A7
Column: elife-70779-fig8-data2.xlsx-Raw_enrichment_results-Unnamed_845
Caption: of the adjusted p-value of each term. See also Figure 8—source data 1 and **Figure 8—source data 2**  Enrichment results of the genes in the consensus module (colored ‘turquoise’)

Genes (238): TRAF3, NMT1, PNPO, DAAM1, LSM12, SEC23A, AFG2B, WNT10B, COX10, EGLN2, SLC4A8, TVP23B, TMEM132C, ZNF132, PPP1R16B, SPRING1, SLC25A45, CACNA1A, ACYP1, ZDHHC24, SCN3B, GRIN2A, EBP, CPLX3, BAG5, FNDC3A, SIPA1L1, CIT, ATP6AP2, ADARB1, MAP2K1, CA7, DGKH, DGCR2, HPS4, ZNF829, RAB6A, HRK, SIAH3, POU6F1, RASL10A, DHDH, GNB5, USP25, SPRED3, AMDHD1, RNF157, MED9, PKP2, ABTB3, EXOSC6, DCAF4, JKAMP, DUSP3, STS, DOK6, TSPAN7, FADS6, CTXN1, RNF34, DUT, CADM1, ALG11, ATP6AP1, NDRG3, RNF6, STK26, VWA8, MTCL1, ARHGEF9, WBP11, UNKL, CYTH2, SLC35A2, NOTUM, MRPL10, NEXMIF, TOP1, RAB27B, ALPK3, ARIH1, SYNGR1, UBXN6, NPAS4, ZNF714, SORL1, SEPTIN6, CRHR1, MBD1, TIMM22, SRXN1, CDH22, ZNF280B, GPR173, G6PD, CDCA5, KLK10, ZNF610, CHRM4, LRRC36, HLCS, PRKCB, SETBP1, SBNO1, TBC1D22A, SCRT2, GGA3, HSPA8, GEMIN7, KCNN4, ZSCAN22, QTGAL, RAPGEFL1, USP7, PTPRM, PKP3, GSG1L, HAUS2, SCO1, GGT7, ANKRD27, ZNF69, PGK1, RBM23, CYGB, FHOD3, KATNB1, ABCA3, NBR1, GSKIP, DEF8, IFT38, AURKA, AKAP5, ZNF563, TIMM29, BCAS4, TIAM1, ZNF556, RABGGTA, RNF112, CCDC62, TTC39C, CDC25B, CEP170B, MADD, SLC5A3, SLC35G6, PDK3, HDAC5, EIF2S1, CRY2, CDH8, GATD3, NDUFAF5, ARMC7, VSTM2L, CHAC1, GCAT, AZU1, SYT3, PDXP, PARP6, C19orf73, SOCS7, CLCN7, PGS1, INHBE, RLIM, LRTM2, RHOT1, CAMTA2, KRT18, KLHL34, SSTR2, DBNDD1, TAMALIN, SC5D, PRMT7, GPRASP2, RAB15, RBP5, TOM1L2, CALB2, MADCAM1, CRABP1, MPP3, YWHAH, PDCD2L, GNAZ, ZNF574, DGCR6, WARS1, SORCS3, FAM234B, ARHGAP20, DGKE, B9D2, PLEKHD1, SLITRK4, PAK5, L3MBTL2, NNAT, KCNJ6, CHRNA5, FIGNL2, ASGR1, SLC37A1, FKRP, ZDHHC22, TESC, GDPD1, PLXDC1, SMIM10L2B, ASIC2, DBP, NEDD4L, GLB1L3, SEC23B, GNG7, RILP, MPP1, ZFP90, SGSH, ST8SIA2, ZFY, TCEAL1, PRRT2, GP6, ZW10, HS6ST3, CSNK1G2, ERVK3-1, VAPA, PSPN, PKNOX1, NUDT10, USP31
Column: elife-70779-fig8-data2.xlsx-Raw_enrichment_results-Unnamed_846
Caption: of the adjusted p-value of each term. See also Figure 8—source data 1 and **Figure 8—source data 2**  Enrichment results of the genes in the consensus module (colored ‘turquoise’)

Genes (239): MTCL1, PRR15L, UBL4A, SACK1G, PPP1R37, CNMD, HROB, CLMP, BBS4, ADNP, TMEM63C, RALBP1, ZPR1, RPA1, MAPK8IP1, SLC26A11, POLR2A, AAGAB, ZNF324B, MYO5A, NPAS1, ZNF584, DHPS, CELF1, CLCN7, HS6ST2, LANCL3, CCNDBP1, LRP3, SCYL1, EPOP, GID4, VSTM2L, CHODL, SKA1, LMTK3, C11orf71, ABCB9, JKAMP, KCTD1, THOP1, R3HDM4, CSTF1, PRMT5, SEMA6B, HSD11B2, ZNF585A, CACNA1C, SULT2B1, SACK1D, AIRE, CLSTN3, CCNF, FBXW8, GLB1L2, ARK2N, VRK1, CES3, UBASH3B, SLC30A4, MACROD2, SLC4A8, BRCC3, ESRRB, CHP1, MGAT3, TAFA5, SPTB, RERG, EIF2S1, GLT1D1, AKAP11, FAM110A, PJA1, RNF152, SORL1, GPRASP3, TMEM132E, HRK, CASK, PITPNB, AP3D1, DDN, VPS51, GNAZ, WDR13, DUSP3, HS3ST3B1, LRRC56, ARK2C, NEXMIF, ZNF181, YBX2, KDM2B, AMN, DOC2B, ULK3, MAGEE1, LBHD2, LHB, CTSF, NUDT11, UBE2O, RTN1, CLEC16A, WIPF2, TOM1, SLC32A1, SIPA1L3, PPFIA3, WDR7, SP6, BCR, LPIN2, BLCAP, CHAF1B, AP5S1, HCN2, SMIM10L2A, RHOXF1, ZFYVE1, SRSF6, DDX55, RANGAP1, GSS, SHROOM2, ACBD4, MBTPS2, SPRYD3, KCTD2, MARS1, COPS2, AHNAK2, ZSWIM4, OTUD5, CDK8, PPP1R13B, AARS1, SLC37A1, OXGR1, RAC3, ZNF57, NR4A1, SHANK1, BEAN1, CDIPT, MAPK8IP3, NEFH, JPT1, RAB12, AMBRA1, CA11, HTR2A, TNPO2, BICDL1, USB1, URB1, ZFP3, ELK3, PCBP3, GCAT, FBXO21, DGKH, SLC25A41, DBNDD1, ZNF493, KIF21A, ECSIT, TIMP2, CCDC177, CELF6, CLTCL1, ANKEF1, MAGED2, PPME1, MXRA7, SLC16A8, GSG1, CDADC1, YPEL2, EARS2, NLRC3, CACNB1, CDH3, RAI1, ZNF180, SLC24A3, ACVR1B, C17orf75, RGS6, SIK2, VSIG10L, IKBKG, ATP1A3, TRAPPC6B, AKAP10, WDR25, SORCS1, SEPTIN5, ARG2, NTRK3, CAPN12, DYRK1A, CACNG3, HAPSTR1, SMPD3, CRK, DDX3Y, U2AF1, TP53RK, RTTN, FAM174B, ATP6AP2, COG1, SBK1, EPS8L1, MPP2, SNAP25, SCRT2, ZNF528, ADAMTS10, PELI3, FIGNL2, CD99L2, NOP9, PRDM4, B9D2, WDR4, AKAP1, PHLPP2, G6PC3, LRRC37A, HDX, NRGN, GSK3A, CHRNA3, NAPG, GRB2, ADPRM
Column: elife-70779-fig8-data2.xlsx-Raw_enrichment_results-Unnamed_847
Caption: of the adjusted p-value of each term. See also Figure 8—source data 1 and **Figure 8—source data 2**  Enrichment results of the genes in the consensus module (colored ‘turquoise’)

Genes (243): GID4, CTCF, ARIH1, DGKZ, CANT1, MMP15, LBHD2, FAM209B, BLOC1S3, TOMM40, RAB15, MIEF1, HNRNPL, DBNDD1, BCL11B, CCDC87, NGB, RTN1, NALF2, B9D1, WSCD2, NFE2L1, PALM3, DUS1L, TOX2, CACNA1I, SLX4, PPP1R12C, MTCL1, DOC2B, RSPO4, POLRMT, JMJD6, APOOL, CALB2, ZNF441, EVPL, RASL10A, FDXACB1, CDH24, KPNA3, C19orf73, ENOX1, B3GAT1, TMED3, JAG2, XK, GNAL, KIF5A, NETO1, GRB2, MYZAP, UBASH3B, KLK7, RALBP1, GALK2, AKAP11, MBNL2, MXRA7, SLC2A14, ZNHIT2, SLC2A13, MESP1, PCSK2, SUCLA2, LSM12, ARVCF, CDH2, TMEM255A, ZNF556, CATSPERG, CLTC, ZNF317, LRRC28, THOC5, ANKS1B, DKC1, ATRX, SLC9A6, TMEM74B, NOS1, PTCHD1, MPP2, NNAT, NCAM2, GRAMD1B, NPTN, TAMALIN, CRTAM, SIX4, AKAIN1, COL6A1, HDAC5, RNF24, FAHD1, LMNTD2, SLC17A7, ATF7IP2, GPC3, UBFD1, TIPE1, HCCS, SLC43A2, SUMO3, BEGAIN, FBXW8, H4C16, ZNF830, VPREB3, PNPO, TNFRSF11A, KBTBD4, KCNG1, TDRD9, TTI1, SLC8A3, TESC, CCDC92, ATG13, RRP1B, DNAJC28, SULF2, RASD2, ATP1A3, KRT86, RAB37, PANX2, ENDOV, SNAP25, RTF1, IGFBP6, CDC6, TANGO6, ZFP90, TNK1, SPHK2, BTBD3, NUP88, DPP3, FBXO33, KISS1R, ZNF821, RPH3AL, MEIS3, RIOX1, B3GALT5, CADM1, SEPTIN5, BRCC3, ARMC7, MAGED4B, MAP2K4, ATXN7L3, ZNF208, GATD3, STAC2, WASF3, PPP1R16B, EIF3C, FAM110A, SENP3, TOP1, TEF, DPF1, CASK, DCC, CIC, TMEM132D, SNX32, TMLHE, SULT2B1, GRIPAP1, CES4A, PTPRO, PKNOX2, ZNF77, NAA20, DUT, PKNOX1, DHDH, RHEBL1, TMEM229B, SIM2, ZNF875, TEDC2, CRB3, ST8SIA3, RHOF, PIP4K2B, C15orf61, IRF2BPL, RAP2A, PSMD11, ARK2C, ST8SIA5, MAST1, MAPK8IP3, RAB9B, GPI, ZNF574, JSRP1, RTN4RL1, KRABD4, ZNF534, TRO, MAGEE2, ZNF324, RMI2, VAPA, DCAF4, EPX, GABRQ, NYNRIN, FBXW9, RDH11, HAS1, FXYD7, RASGRF1, SEZ6L2, MMP24, HEXIM1, ARL17A, PCSK1N, RPP25, EIF5, OLFM4, NOS2, BCR, ZNF132, ACVR1B, XPNPEP1, GALR3, DRG2, RAB35, TMEM184B, ZKSCAN2, FKBP4, ZSCAN29, PITPNM2, CMTM1, TTC19, FXYD2, P4HA3
Column: elife-70779-fig8-data2.xlsx-Raw_enrichment_results-Unnamed_848
Caption: of the adjusted p-value of each term. See also Figure 8—source data 1 and **Figure 8—source data 2**  Enrichment results of the genes in the consensus module (colored ‘turquoise’)

Genes (237): TAMALIN, LIG3, SLC2A11, SYT5, TANGO2, TRMT61A, ADRA1D, PIP4K2C, LIN7B, PHLPP2, LRFN5, HROB, SPRY3, PDXK, CACNB1, NUDT15, KRT81, ANKRD54, ADAM20, FITM2, CHMP1B, PPFIA3, UBE2Z, VAPA, CMTM4, ZNF57, MYO15A, ST8SIA5, PGK1, FGF22, MTRFR, ASB16, ZDHHC24, LINGO3, FBXO22, TRAP1, KCTD13, FXR2, KPTN, BCL7A, AIRE, PSMD7, DESI1, ZNF569, DOC2B, HDHD2, NEDD4L, RAP2A, H2AJ, ZNF41, KCNB1, ASPG, TMX3, G6PC3, NRIP2, NSF, KRT17, MINAR1, IGSF5, NR4A1, GART, COX10, DLK1, SPRED3, TMEM74B, TUBGCP4, KSR2, INSM1, SGSM2, MEIOB, ACOT4, PGM2L1, FKBP1A, ENOX1, EXOC3L2, ZCCHC18, NLK, ZNF615, SNN, CFAP20, TESC, HPRT1, LYSMD4, SPINT2, JHY, TBC1D24, PCDH20, RBBP9, DLEU7, HSD11B1L, RPA1, FGF13, GPR173, CIPC, STT3A, STXBP6, EIF5, C1GALT1C1, TMEM145, RALBP1, TLE6, RASSF7, FOXJ2, ALDH1A2, CDK5R1, IQSEC3, MAP3K14, FARSA, GNAL, RBFOX2, LIAT1, CARMIL2, RNF112, SMNDC1, ST8SIA3, MFSD11, KCNJ4, GRIK5, NONO, RAB22A, COPS2, SLC38A6, ZNF91, VSTM2L, ISM1, DTWD1, ZCCHC3, JPT1, MYG1, TMUB2, FBXO21, DCTN5, HS3ST4, ZPR1, UQCC1, CA4, INSYN1, ATP9A, DYNLT3, CAPN1, CLPTM1, NF2, EVPL, GPR12, ZNF181, TSPOAP1, GALR2, JMJD6, RPAIN, BOLA2, U2AF1, CABP1, CBARP, FBXO27, NPTX1, SLC35A2, CHM, HAS3, SCN3B, SERP2, AMBRA1, RDH12, GPHN, CENPV, AHSA1, CCDC120, TUBB4A, SACK1D, MAPK8IP2, SLC32A1, ARG2, CMAS, CRTAM, SIX4, DRD2, ZNF324B, SART3, ZNF559-ZNF177, RIOX1, SLC9A7, HLCS, ZNF28, GNB1L, MAP2K5, IPO5, L3MBTL2, LRRK2, B4GALT6, DRG2, SCAF1, C11orf68, UBQLN2, ADSL, MSL3, FAHD1, TUBA1B, RNF128, EPB41L3, PRKACA, FXYD6, MPP1, NEFH, ZNF526, BBS4, BLTP3B, SLC7A8, DMKN, KLK10, SLX9, FADS6, RIMBP2, ZFY, FAM180B, PTGR3, TVP23A, CKAP5, ADAMTS5, ACOT9, FTCD, CBX8, ZNF69, NSDHL, RUNDC3A, MAGEE1, SPTBN2, PTPRT, SLC9A5, DBP, FBXL20, CYP46A1, RTBDN, NUDT14, ITPKA, FASN, NXPH3, NLGN2, GDPGP1
Column: elife-70779-fig8-data2.xlsx-Raw_enrichment_results-Unnamed_849
Caption: of the adjusted p-value of each term. See also Figure 8—source data 1 and **Figure 8—source data 2**  Enrichment results of the genes in the consensus module (colored ‘turquoise’)

Genes (237): TOP1, BAG5, TP53BP1, PRKCB, ADCY9, FKBP1A, MAST1, STK35, MPPE1, MACROD2, FAM90A1, CERS3, RTL1, KRT8, C1QTNF4, ZNF324, IGLON5, RTN4RL1, CYP24A1, TXNDC11, KLHL1, PGK1, SHBG, SLC32A1, GNAL, RHNO1, SCN4B, VAPB, SPIN3, GALR1, PVALB, HDAC5, THOC5, PRPS1, GATD3, BTBD6, LTK, SHANK3, GALR2, RNASEH2B, ST8SIA1, VPS53, LIPC, CDK16, RAD51D, MAGIX, POLD3, CLEC16A, MEIOB, NAPA, PNMA1, MGAT5B, SLC38A6, RPTOR, ASIC2, MMP17, TTC9, ATXN7L3, RFC5, STOML1, ARNT2, SLC47A1, TEF, B4GALT5, ZFY, NPIPB12, HSD11B2, TMEM200C, GLG1, SBNO1, CA7, RNF152, CABIN1, FBXL20, CORO1C, NRGN, RNF157, NAPB, MTMR4, ACTN1, IPO5, NOVA1, BAIAP2, PPP1R3E, SCARB1, TTPAL, SLC16A8, TMEM266, CNTN1, SERP2, ALKBH5, ATG13, ZW10, TMUB2, MEGF8, B3GNT4, OTUD5, JHY, SLC5A3, RDH11, HAP1, ZNF287, WNT3, SLC23A2, SLITRK4, PITPNM3, ZNF574, SPRED3, UNC119B, KRT86, EFNA2, CALR, HDHD2, TMEM179, HS3ST3B1, CSTPP1, HSPA8, FUT1, NAA20, ARHGEF25, CHMP1B, SYNGR3, RERG, ADGRL1, LIAT1, ZNF675, PNMA3, SPATC1L, PRMT1, RINL, TASP1, SCARF2, PHOSPHO1, SYN1, CTSF, ZNF77, EML1, ZNF774, NEDD4L, SYT16, ADARB1, ZNF30, RPS6KA6, ZDHHC22, CBX4, SPOP, NPEPPS, ZNF468, NHSL2, CSNK1D, AP1S2, FOXK2, KSR2, TMEM97, TSPYL2, PALM, STK24, MEIOC, FBXO21, NRSN2, SENP3, KCTD2, PRR36, ZNF821, HCN4, DUSP5, TIGD3, FNDC3A, CSNK2A2, CD226, ATP6V0C, PABIR2, SYTL5, MNT, PDXK, HYLS1, SLC27A2, ACTR6, GRIA3, SLC25A17, NRXN3, GAREM1, PPP1R16B, RTL10, RRP1B, SLC37A1, EIF2S1, NEUROD2, DOC2A, SCAF1, DEAF1, APPBP2, TLE5, GSK3A, C19orf73, EFTUD2, SNPH, TMPRSS9, PARD6A, TULP2, CHTF8, GSG1L, JOSD1, CCT8, PRPH, ERC1, MLLT1, DIAPH2, DYRK1A, TIMM50, TOP6BL, SKOR1, ZNF878, CALCOCO1, SPAG4, TSGA10IP, PPP6R1, ZNF426, DYNLT3, PPP1R37, MARK4, VAPA, MEI1, ACOT4, KCTD4, USP12, GGA3, CFAP410, CTIF, KIRREL2, CABP7, TRMT61A, NR4A1, ZNF610, RADX, FANCM, FXYD2
Column: elife-70779-fig8-data2.xlsx-Raw_enrichment_results-Unnamed_850
Caption: of the adjusted p-value of each term. See also Figure 8—source data 1 and **Figure 8—source data 2**  Enrichment results of the genes in the consensus module (colored ‘turquoise’)

Genes (236): PRICKLE1, SYT12, SPATA2, TMEM145, GALNT16, ANO4, SIPA1L3, C2CD5, XIAP, GNAS, RAB26, PNMA6A, CCDC87, CBX5, RIMS4, PGAP3, NLE1, KRT18, TSPAN9, KCNE2, PSMD7, PKNOX2, ZNF385C, SCRT2, ASB7, STRN3, PTPRT, CCDC144A, RFC5, KIAA0753, PHLDB3, SIRPB1, DMXL2, HSPA8, CLMP, SMG8, REXO1, UPB1, ASXL3, AKAP8, MAPK3, DOK5, HROB, FXR2, CHRDL2, FARSA, TULP2, TSC22D3, SPPL3, AFG3L2, PPFIA3, GINS3, KRT8, BRSK1, PRMT1, CANT1, RORA, PEAK1, PCP4, DDX25, THOP1, PDPK1, NF2, TUBA8, PKIG, SIAH3, P2RX5, NOS1, ULK1, GRIPAP1, PTPRO, NEUROD2, FAM171A2, AFF2, SACK1D, ADORA2A, RRAD, PHF20, CYP1A1, LRFN3, MTHFD1, EPS8L2, SREBF2, RINL, MAP3K9, PGS1, MPPE1, RTL8C, RPRML, ARVCF, TLK2, TSPAN7, DBF4B, ERICH6B, PIN1, FGD1, NGB, HDX, DACH1, COL6A1, CEP170B, NXPH3, DNAL4, ZNF106, RMI2, PKNOX1, DDX3Y, SELENOV, ACP2, MEIOC, ZBTB45, TBC1D16, FXYD6, RTL5, TGFBR3L, EFNB3, BAIAP2, ACTN1, CKAP5, HSP90AA1, USP22, CRIP2, AP2A1, PCSK2, USP11, KLHL22, EVL, RAB40B, ZNF410, PPP1R13B, PTPRM, FOXK2, MDGA2, TMEM229B, RASL11A, BLOC1S3, ZBTB25, RPS6KA6, ATP6V0D1, TLE6, SCN2B, CACNG3, CSDC2, ACBD4, RBBP7, SPATS2, GRP, SEL1L, CEMIP, ZNF681, KCNG2, ARMC7, GRB2, SVOP, CDS2, MIEF2, CTIF, RAD23A, MAZ, DHPS, BAIAP2L2, ZSWIM9, TM9SF2, INTS6, RNF157, ELK1, GEMIN4, TIAM1, WNT5B, C19orf73, PSPN, FBXO27, GNA11, CORO7, GABPB1, POLR1G, AP1G2, TAOK3, SYNDIG1, CDADC1, UNC45A, NPTN, VSIG10L, ZC3H7A, PRPSAP1, ZNF845, C11orf71, CFAP410, TNFRSF11A, MISP, CCDC157, SBK1, ZNF528, ST13, DEDD2, MACROD2, MRPL10, RBM20, MAP1A, RAP1GAP2, M6PR, VPS53, NOP56, CHMP1B, VPS33A, ZNRF1, SYP, PPP1R16B, NETO1, PNMA1, SLC25A45, UTP4, DRP2, LRRC55, FAAH2, FSCN2, FKBP1A, EIF1AD, STK24, NAPG, ZNF286A, AACS, KCTD17, FXYD7, DYM, TMEM132E, SUMO3, PLCXD1, BAG5, KRT86, SYNGR3, GATD3, DDX28, FAM117A, VMA12, CFAP61
Column: elife-70779-fig8-data2.xlsx-Raw_enrichment_results-Unnamed_851
Caption: of the adjusted p-value of each term. See also Figure 8—source data 1 and **Figure 8—source data 2**  Enrichment results of the genes in the consensus module (colored ‘turquoise’)

Paper: PMC9005191 (part 81 of 167)
